Paper: PMC10663024
Gene lists read by software from the paper's tables and supplementary files (Rummagene). Names were converted to human gene symbols, whatever the organism studied; row order is not kept.

Column: WNL-2023-002293.nxml--PM
Caption: in each of the 9 upper deciles of PM2.5 relative to the lowest decile (**Table 2**)  Residential zip+4 Level PM2.5 and PD Risk, US Medicare 2009D1D2D3D4D5D6D7D8D9D10
Genes (6): DIO2, UBA7, CENPX, MAB21L3, DIO3, ACKR2
